Paper: PMC12192580
Gene lists read by software from the paper's tables and supplementary files (Rummagene). Names were converted to human gene symbols, whatever the organism studied; row order is not kept.

Column: ijms-26-05895.nxml-Table_1-FITC
Genes (5): CD38, CEACAM8, FCGR1A, FUT4, ITGB3
